Paper: PMC11794163
Source: Rummagene, which extracts columns of genes from supplementary tables. Genes are given as human symbols even where the study used another organism, and not in the table's order.

Column: main.nxml-Table_2-Module_1
Genes (16): TWIST1 MMP9 LOX MET TIMP1 COL1A1 COL3A1 KRT19 PLAU COL1A2 SDC1 S100A4 LGALS1 ITGB1 SPP1 EGF

Column: main.nxml-Table_2-Module_2
Genes (18): STAT1 CXCL10 PSMB9 CTSS CXCR4 CD86 RAC2 LCK PTGS2 TNFSF10 ICAM1 TYROBP ITGB2 CASP1 ISG15 ITGAM PTPRC LGALS3

Column: main.nxml-Table_2-Module_3
Genes (14): FN1 PLEC SFN ACTN1 ANXA1 VCL YWHAZ ENO1 P4HB ANXA2 TAGLN ACTA2 CFL1 FLNA

Column: main.nxml-Table_2-Module_4
Genes (17): CBS CLDN1 CCNB1 APOE SLC2A1 CD9 ALB CEACAM5 SERPINA1 MMP9 CDK1 CTSB GPX2 CCNA2 PXDN GPT2 RUNX2
